Paper: PMC12708875
Source: Rummagene, which extracts columns of genes from supplementary tables. Genes are given as human symbols even where the study used another organism, and not in the table's order.

Column: 42003_2025_8900_MOESM4_ESM.xlsx-Supplementary_Data_2-The_HumanTFDB_website_was_used_to_predict_the_potential_binding_sites_for_EZH2_in_the_promoter_of_ACSL4
Genes (455): CTCFL GATA2 TP73 ETS2 DEAF1 ORC1 RUNX1 NKX2-2 MYBL2 SRF BPTF LMNB1 POLR3A OTX2 ATF2 MAFG TP53 CHD1 GLI1 FOXK1 GLI3 POU3F1 POLR2A NR2F2 JUND CEBPA MSX2 VEZF1 KAT5 RB1 CDK9 TCF4 HIF1A E2F4 KLF3 NFYC RXRA ETV4 HDAC1 ARNT2 ZNF350 GATA5 FOXM1 NKX3-2 TP63 ZNF384 DLX3 PLAG1 HOXB8 E2F6 SMAD4 LYL1 PBX1 GTF2B E2F7 CNOT3 ELK3 MYOD1 SPI1 ZNF263 HAND1 PAX5 HOXA6 GABPA EPAS1 PTF1A NOTCH1 RARA PURA GFI1B SP2 RFX3 TFAP2D HCFC1 GMEB2 FOSL1 TCF21 HEY1 NEUROD1 KDM5B OGT FOS PEBP1 SETDB1 BARHL1 CDK7 ZFX NFIX RUNX1T1 PPARD EGR3 CDX2 POU2F1 SOX17 NIPBL STAT1 SREBF2 SMC3 TWIST1 BRD7 KLF8 BTAF1 HEY2 CBX1 NRF1 RAD21 HOXB13 TBX5 HESX1 ZNF219 NKX2-8 GATA1 BMI1 ELL2 FOXC2 IRX4 ZEB1 KLF15 PRKDC ELF1 KLF13 HOXD10 ETV5 REPIN1 KLF6 BRD3 PCGF2 MBD3 STAT3 ZNF143 HNF4A HDAC6 TFAP2B MED1 NKX2-1 NR1H2 THAP1 IRF9 HDAC2 FOXJ1 POU3F2 LEF1 FOXP2 SREBF1 GTF2I GLYR1 CHD7 KDM4A SP3 RBPJ NPAT RFX2 KAT2B ZBTB33 BCL11A LMO2 PRAME CREM HOXC6 TGIF1 GTF3C2 E2F2 FOXP1 PPARGC1A PHF8 PROP1 FLI1 ERG TRIM28 SIN3A TFDP1 PAX2 ERMAP TFAP4 HOXA9 TRIM24 FOXA2 E2F8 NCOR2 HOXD9 PKNOX1 PATZ1 ELF5 ONECUT2 NR2F1 LHX2 HOXA10 ETS1 BRD2 AR TFAP2C E2F1 FOXD3 IRF3 CENPA TBXT EZH2 RXRG BARX2 NFYB VDR NFKB1 HNF1B BRD4 MYF6 SIX5 ATF5 FOXA1 SRC WT1 EZH1 ZIC2 ASCL1 GTF3A MECP2 PPARG GMEB1 BRCA1 ESR2 EGR2 IRF2 ISL1 NHLH1 KLF4 REST TBL1X POU3F3 BHLHE40 POU6F1 ARID5B EPOP TAL1 FOXC1 EOMES NFYA GATA6 NR2C2 CUX1 SPIB ZKSCAN1 BCL3 ELF3 MEF2A SP4 RUNX3 TCF7L2 EGR4 NRIP1 NCOR1 ETV1 ZBTB17 FOXO1 ZBED6 THAP11 ARRB1 SUMO2 SNAI1 PGR RREB1 MAFB HMGA1 TBX22 HOXA3 ZNF76 CBX4 HES1 TBP EGR1 RFX5 IKZF1 ESRRG NKX3-1 GATA4 STAT4 YY1 HOXB6 TEF MAZ NFE2 RBL2 IRF5 TAF3 NR1D1 VSX2 PRDM1 SNAI2 ELK1 PALB2 ZBTB10 HNF4G ESRRA POU2F3 RBCK1 FOXF2 KLF5 IRF7 MEF2C ZBTB7B MAF SIRT6 MYB TCF3 GATA3 GFI1 EHF ARID3A EED TAF1 RCOR1 KDM1A PAX3 NFE2L1 TCF12 IRF4 TBX2 ENO1 SMARCA4 SOX2 MYC ZNF92 RAC3 JUN TBX21 POU2F2 NR4A3 GRHL3 ZNF250 ZBTB7A CDK8 PBX3 MECOM TBL1XR1 HOXA1 NFATC1 SMAD1 ZNF274 TRIM63 NR2E3 BCL6 TEAD1 NR3C2 GLI2 STAT5B TOP1 BHLHE41 HOXB4 EP300 DDX5 NFIL3 PAX6 RELA FOXL1 EWSR1 CBFB FOXQ1 KLF11 ARNT USF1 HSF1 ASCL2 HOXC5 SMAD3 NR1I3 FOXJ2 SUZ12 ESR1 NF1 FEV STAT5A NFIC SALL4 TFAP2A ATF1 GTF2IRD1 CXXC1 E2F3 HOXA5 PML NR1I2 CASP8AP2 IRF1 THRB MYH11 STAT6 SMARCC2 CBX3 NFAT5 ZIC1 GUCY2D CREB1 PIAS1 HOXA4 KMT2A MEIS1 FOXI1 ZNF280D ATF3 BACH2 FOXO3 KLF1 USF2 HIRA CEBPB TEAD4 MEIS2 CTBP2 ZBTB14 CLOCK MXI1 RNF2 RORA ZFP42 RARG NR3C1 PRDM14 TLX1 FOXG1 CREBBP ZBTB6 ZNF148 STAT2 ELSPBP1 NANOG MZF1 MED12 NR5A2 POU1F1 NR0B1 MYOG TEAD2 PRRX2 STAG1 UBN1 MAX FOXF1 FOXJ3 GRHL2 CDX1 THRA PTEN FGF9 HDAC3 CTCF BCOR FOXP3 NFATC4 CEBPD IRF8 POU5F1 HOXD4 CEBPE SP1 MTF1 SOAT1 KLF9

Column: 42003_2025_8900_MOESM4_ESM.xlsx-Supplementary_Data_3-Unnamed_1
Genes (1634): ZNF205 HIC1 ZNF248 ZNF431 ZNF385A DUXB ZNF260 SRY HOXB2 ZSCAN9 ZNF280B BAZ2A ZNF669 DMRTA1 CARF DMRT2 BBX ZNF488 RFX2 NKX2-2 ATMIN ESR2 HSFX4 GBX2 ZNF345 HLX ZNF71 ARID4B ZNF442 ATF4 ZNF628 CREB3L3 PRDM1 ZNF718 PPARD ZSCAN2 POU5F2 ZNF28 HESX1 ZNF786 FERD3L ZNF224 POU1F1 GPBP1 ZNF480 ANKRD30A ZNF320 EVX1 CSRNP2 DUX4 ZBTB10 GZF1 AHCTF1 FOXJ2 SMARCE1 TTF1 CREB3L2 NFKB2 HIC2 HINFP GSC KMT2C ZNF286A ZNF140 ZNF688 ETV1 REL ZFP36L1 ZNF597 ZNF436 ZSCAN16 ZXDB ZMIZ1 RBPJ SOX10 NR5A2 CSDE1 ZNF875 ZSCAN26 ZNF268 ASCL5 OLIG1 KLF8 FOSL1 NR1I2 PRDM6 THAP10 RFX4 OLIG3 GSC2 ZSCAN5B TCF24 ZNF845 ATOH8 ZNF783 ZBTB11 ESX1 RORA IRX4 ZBTB26 ZNF397 LHX8 ZNF215 RFX5 ZKSCAN2 KLF10 TOX2 ZFY GSX2 MAF ZNF581 DACH2 POU4F1 ZNF157 FOXN1 OVOL3 ZNF639 SP1 GLIS1 ZNF682 ZNF219 RAX2 SPI1 MEF2B ZKSCAN8 DLX3 OSR2 TBX5 FEZF2 ZNF526 CENPX ZNF44 FOXD4L3 CREB3L4 ZNF765 ZNF132 GBX1 ZBTB43 ZNF558 PRDM11 BHLHE41 BCL6 ZNF625 ZNF223 RREB1 TBX19 NR2E1 BCLAF1 TFAP2D ZNF487 ZBTB32 NFYC ZNF548 EVX2 ZNF26 HNF4A ZNF75D PROP1 CBFB ZNF180 ZNF697 ZGLP1 ZNF100 ZNF676 ZNF383 TFCP2 ZNF394 NFATC2 ZNF564 ZNF525 ZBTB35 ZNF624 SLC2A4RG PBX3 ZNF746 OLIG2 MYC ZNF846 ZNF677 AKNA ZNF69 GTF2IRD2B ZNF680 HOXB6 ZBTB17 HOXD9 ZNF93 NR0B1 ZNF687 CRX ZNF91 TBX3 ZNF22 BHLHE40 ZNF174 ELF3 ZNF705A FOXG1 YY2 ZFP14 IKZF3 ZSCAN21 ZNF766 RFX8 ZNF683 ZNF221 HOXB1 ZNF254 PBX2 ZNF142 NOBOX E2F4 ZFPM1 TADA2A ZNF878 OTX1 TBR1 TCF19 ZNF660 DLX6 ZNF225 ZNF649 ARID5A ZFHX4 ZNF708 FEZF1 L3MBTL3 ZNF208 ZNF780B TULP1 NFAT5 ZSCAN5A ZNF879 MNX1 MAFB RORB WT1 ZNF236 INSM2 PAXBP1 OVOL1 TULP4 NKX6-2 ZNF853 ZNF267 ZNF648 ZNF324B ZNF473 TEAD3 ZNF530 FOXD4L5 ZSCAN30 NEUROD2 ZNF791 ZNF557 ZNF398 ONECUT2 DNAJC1 ZNF692 ZBTB34 FOXD3 TEAD1 ZNF274 HOXA9 ZNF711 NFIX AFF3 ZNF764 ZNF197 ZNF582 ZHX3 GRHL3 NCOR1 SEBOX LHX6 SP5 HSFY2 LHX9 HOXC13 ZNF609 ZNF182 ZHX1 HES1 RFX6 HIF1A KLF2 POU3F1 MEF2D HOPX HSF4 ZNF48 MLX ZNF83 ZFHX3 ZNF585A ZNF43 CREB5 ZNF98 GLIS3 NKX2-8 ZNF324 REST CEBPZ ZBTB40 TFCP2L1 TLX2 HOXD4 NFIC HBP1 MYF5 ZNF813 EGR2 PAX4 CDX1 MSX1 IRF6 KLF5 LYAR ZNF613 MAEL TFB1M ZNF317 STAT4 ZNF750 IRF9 ETV5 ZNF566 ASCL2 ZNF81 ZNF507 HOXA2 RCOR1 ZNF433 BATF2 ZNF430 TRPS1 ZNF283 ZNF420 ZNF25 SOX2 ZNF337 MLXIP NFE2 NFKB1 ZNF107 NR0B2 HSF2 ZNF607 FOXN4 RHOXF2 ZNF200 ZSCAN29 ZNF136 ESRRG ZNF735 ZNF621 ZKSCAN5 PIAS4 ZFP57 ZNF513 SPDEF ZNF175 ZNF740 ZNF257 ZNF449 NFATC1 ZFP69 ZNF343 ZNF366 FOXD4L6 IRF8 ZNF184 SOX4 DACH1 TCF7L1 ZNF736 BARX1 ATF2 ZNF587 SMARCAL1 GATA4 ZNF771 ZNF486 THAP2 FOXO6 E2F1 MSX2 ZNF501 NR4A1 HAND1 SPIC ZNF354C TSC22D3 ZNF395 EGR3 ZBED5 FOXO3 ZNF446 CEBPB SMAD4 ZNF207 ZSCAN12 ZKSCAN4 TSC22D4 ZNF181 RXRA RCOR3 ZBTB38 GLI3 ZBTB22 ZNF518B ZNF90 ZNF34 CDX4 ZSCAN23 ZNF33B HOXD11 NR2F2 ID4 CREB3 TCFL5 PDX1 ZNF883 MIXL1 VAX2 DLX4 MAFA TSC22D1 GLIS2 PKNOX2 HOXC8 TBX4 NANOGNB CIC ZNF592 MYRF ZNF18 SMARCC2 SP2 MEF2A ATF7 GABPB1 FOXQ1 ZNF653 BCL11A ZNF512B SP8 ZNF418 ZNF316 FOXR1 DPRX ZNF441 NANOG KLF14 THAP1 STAT3 SAMD11 RARG TCF21 IRX3 RFXANK IRF7 GATAD2B HSFX3 MYNN ZNF827 LHX3 GPBP1L1 CSDC2 SFPQ SP100 ZNF541 HOXA13 TGIF2LX UNCX ZNF615 ZIC5 ZNF143 NFYB ZNF618 ZNF468 FOXD4L4 BCL11B FOXB2 ZNF440 BAZ2B ZNF138 ZNF670 ZGPAT ZNF559-ZNF177 CREB1 ZBTB47 TAL1 ZNF331 IKZF4 PMS1 NKRF L3MBTL4 CREB3L1 TWIST1 ZNF605 SOX7 ZBTB14 CAPN15 ZNF841 ZNF281 ZNF561 RELA NPAS4 SON SOX13 THAP9 PIAS3 ZXDC ELK1 RFX3 HOXC6 ARID1A XPA EN1 RAX ZIC4 SIX4 SP4 MYBL1 MXD3 NANOGP8 ZNF554 ZNF19 ZNF280D PURB ZNF664 FOXA1 FOXD1 ZNF627 RAG1 ZIK1 ZFP36L2 TBX18 ZSCAN5C HEYL HOXA6 FEV POU3F3 PREB ZNF496 FOXL2 EGR4 E2F3 ZNF562 TFDP1 POU4F3 PITX3 ZNF304 TET2 DMRTC2 ZNF117 ZFP1 HOXC9 HMX3 TADA2B CDX2 ELK3 MBD3 HES6 PRDM9 GMEB1 ZNF41 ZNF211 ZBTB39 ZNF326 EHF ZFP90 SOX30 BHLHE22 ZNF57 ARID2 SOX14 ZNF675 NKX2-4 PRDM2 VENTX ZBTB25 HOXA7 UBTFL1 FOXJ3 BACH2 ZNF576 FOXS1 THAP5 SMARCA1 MYCL SIM1 PROX1 RFX1 ZNF85 HOXB4 XBP1 ARID3A NKX2-6 MESP1 ZNF10 KLF6 ESRRB PARP12 NFYA DLX1 TLX1 ZNF761 SP3 MXD4 ZBTB12 UBP1 KIAA1549 ZNF483 ZNF425 RLF HOXA4 DMBX1 NKX2-5 TBX20 ZNF773 ZNF202 SOHLH2 RUNX2 EMX1 ZNF808 REPIN1 NR1H2 ZNF124 ALX4 ZNF385B ZNF777 SCRT2 ZNF423 PIAS1 HMGA2 TBX22 HAND2 ERF NR1H3 MYB HMX1 ZNF282 PAX9 PRDM14 EN2 ZNF789 NFIL3 ZFP41 ZNF679 MSC ELF1 NKX2-1 ZNF641 FOXP2 ZBTB7C MIER1 ZNF780A ZNF296 PRDM4 ARID4A RORC ZSCAN22 PPARG ZNF429 NR1D2 ZNF354B ZNF891 PRDM13 HOXA1 SP140 ZNF705G IRX2 NR1D1 ZNF287 SMAD2 NKX1-1 FOXM1 ZBTB1 SIX2 ZBTB44 ZNF850 TFAP4 ZIC2 ZNF630 ZNF563 SUB1 GATA6 ZNF232 SRF ZNF527 ZFPM2 FOXD2 ZNF169 SOX21 THRA PAX2 ATF5 HES7 SMAD9 SNAI1 ZNF80 ZNF404 ZNF347 ZNF264 NRF1 WDHD1 ZIC3 ZNF556 THAP6 ZNF860 CCDC88A ZNF654 ZNF713 HMGB1 SP9 PROX2 MAFG MYBL2 ZNF524 ZNF550 MYOG SOX6 DMRTA2 NR4A2 ZNF549 FLI1 PRDM15 ZNF112 ZNF774 GTF3A DBP ZFP91 ZNF521 MEIS3 JARID2 POU2F3 NEUROD1 CARHSP1 TBX1 ZNF580 EOMES TFEB HOXD13 DNAJC2 CEBPE ZNF784 CNBP THRB PIAS2 STAT6 YBX1 ZNF551 SMAD6 ZNF704 ZBTB46 DMRTC1B ZNF737 LMX1A RBPJL ZFP69B HOXD3 PGR SP140L CTCF GCM2 ATF3 AHRR TSHZ2 HIF3A FOXP4 TBX6 ZNF292 ZBTB48 ZNF358 ASCL4 ZBTB2 KLF12 SMARCC1 ZFP82 ZNF844 ZNF37A DDIT3 PLAG1 ZNF426 ZNF775 FOXO4 ZNF575 ADNP2 MXI1 ZNF717 SHOX ZFP3 NCOR2 ETV7 PRRX1 PHB1 ZNF611 ZNF710 FOXA3 PURA CPHXL ZNF341 GCM1 ZNF2 ZNF154 TFAP2C DEAF1 PAX1 BARX2 L3MBTL1 ZNF778 CEBPA AFF4 ZNF101 YEATS4 ZNF716 MYOD1 ZNF14 FOXD4L1 SREBF1 ZNF865 ZSCAN1 ZNF678 ZNF790 TFAP2B HES4 ZSCAN31 MAX USF1 NKX1-2 THYN1 ZNF391 HSFY1 FOXK1 PAX3 DMRTB1 NR1I3 NFIA TFAP2E MKX ETV3 GON4L ZNF610 PAX8 PBX1 ZBTB5 ZBTB42 FOXH1 KLF4 ZHX2 FOXI1 SNAI3 ZNF821 ZNF600 TULP3 ESRRA SATB2 RHOXF1 FOXI3 NR3C1 ZNF506 ZNF695 LBX1 RARB FAM170A ZNF135 BACH1 ZNF672 FIGLA ZNF577 ZNF543 LRRFIP2 MBD2 ZNF614 ZNF33A ZNF256 ZEB2 LITAF BNC1 YBX2 ZNF350 ZNF644 SOX3 NPAS1 GMEB2 NEUROG3 SOX12 GLI1 GATA2 SREBF2 ZNF121 HMGXB4 SOX1 VAX1 ZBTB49 THAP3 MEF2C ISX ERG STAT1 CSRNP3 ZNF691 LHX1 POU3F2 RFX7 MIS18BP1 THAP12 ZNF831 GCFC2 IKZF1 HOXD8 ZNF322 ETV6 ZNF714 SIX1 MAF1 ZNF574 DLX2 HOXD10 ZNF528 ZNF319 YBX3 GATA3 EBF2 ISL2 SHOX2 ZNF414 ZNF888 TBXT ZNF599 MEIS1 HOXB7 ZBTB45 MYT1L PATZ1 MTA3 ARID1B ZNF517 IKZF2 JUN SCRT1 NR2C2 ZNF800 NFE2L1 ZNF74 HELT ALX1 HEY2 JAZF1 FOXP3 PKNOX1 KRABD5 RARA ZNF700 NKX2-3 ZNF586 STAT5A TSHZ1 EBF3 MLXIPL TEAD2 HOXB5 ZBTB7B NEUROD6 CENPA TBX2 ZNF787 SOX8 ZNF273 HIVEP2 FOXO1 PRDM12 NCOA1 ZNF233 NR3C2 ZBTB41 ZNF502 DLX5 AFF2 ZBED3 MITF MBD4 ZNF235 ZNF709 SMAD1 NEUROG2 ZNF30 ZBTB20 AIRE ZNF396 SALL2 JUNB LBX2 ZFHX2 ARGFX GFI1B ZNF510 AHR MZF1 ZFP42 ZFP2 ZNF816 POU6F2 RXRG INSM1 IRF4 ZNF497 NPAS2 DUXA NR5A1 HES2 TOX4 ZNF467 AFF1 NKX6-3 FOXR2 ZNF578 ZNF470 LCOR ZNF749 ZNF367 HMGB4 SOX9 NR2E3 ZNF408 SCX EBF4 PRDM10 PITX1 THAP7 TFDP3 STAT2 TCF15 ZBED6 ZNF438 ZNF829 ARID5B ZNF382 ZBTB21 ZNF823 GATAD2A HOXB3 ZNF148 LIN28B ZNF479 DMRTC1 ZNF384 TPRX1 NFRKB ZNF727 ARX ZNF514 CC2D1A ZNF555 ZBTB8A ZNF285 HOXC5 ZNF544 OSR1 SIM2 HSF5 ZNF671 ZNF84 MIER3 ZNF518A PRDM8 FOS ZNF770 ZNF92 ZNF432 PBX4 HNF1A LHX5 MECOM BATF3 FOXD4 FOXF2 ZNF227 FOXE3 ZNF99 TFAP2A NKX3-2 ELF5 NSD2 NPAS3 PEG3 ZNF146 ZBED2 RCOR2 GATA1 ZNF573 NOTO WIZ ZNF155 CUX1 ZNF532 SIX3 NR2C1 ZIM2 TBX21 KLF18 NME2 GRHL2 TCF3 NFE2L2 ZNF503 ZNF534 PAX6 ZNF335 AEBP2 SMAD5 ZBTB8B ZNF195 FOSB IRF1 CREBL2 POU5F1B MGA HSF1 SPZ1 ZNF707 SMAD3 LHX4 ZFP30 ISL1 ZNFX1 HMBOX1 THAP8 RUNX3 ZNF485 HMGA1 PRDM16 MYCN HES5 ATF6B HMG20A FOXF1 PLSCR1 DRGX IRX1 ZNF217 UBTF SP110 ZNF160 ZBED4 ZNF462 ZNF852 ZNF66 KLF15 ZNF416 E4F1 NFIB ZNF565 SOHLH1 ZNF23 LIN28A RERE ANHX TFDP2 LHX2 ZNF484 YY1 ASCL3 BATF SPIB HOXC4 ZNF354A ZNF699 ZNF461 POU5F1 ZNF334 TSHZ3 MBD1 ZNF266 HOXA3 ZBTB6 FOXC2 ZNF177 TBX10 TOX ZFP37 TSC22D2 GRHL1 HHEX ST18 ZNF17 ZNF439 ZNF726 TCF23 ZNF705D VSX2 ZNF782 E2F8 NEUROD4 ZNF280A KLF17 IKZF5 PRDM5 ZFP92 ZNF253 ZNF814 ZNF491 SIX6 HDX FOXE1 MEIOSIN EMX2 CCDC169-SOHLH2 ZNF583 ZBED1 ZNF622 ZBTB7A ZNF552 MYT1 CENPS VSX1 ZNF684 HOXB13 PRRX2 IRF5 ZNF730 DMTF1 BHLHA15 NKX6-1 ZFAT ZIM3 HOXC12 OTX2 ZNF77 GLI2 TFE3 ZNF492 CUX2 TLX3 MLLT10 BHLHE23 ZNF606 ZNF20 ZSCAN25 CREBRF ZBTB37 ZNF701 ZNF329 JUND TCF7L2 THAP4 ZNF443 ZNF706 SMAD7 TGIF1 TUB ARID3B ZKSCAN7 HOXC10 KLF3 RBAK FOXK2 ZNF589 PHOX2B KLF13 TCF12 PITX2 ZNF799 HEY1 ZNF3 IRF3 ZNF410 GATAD1 ZBTB3 LCORL NHLH1 TGIF2LY PLAGL2 ETV2 TCF7 FIZ1 ZNF239 BNC2 ZBTB24 ZNF362 ZBTB16 SOX17 USF3 ZNF546 TAX1BP1 OVOL2 BORCS8-MEF2B ZNF569 MEIS2 ZNF516 NFXL1 MTA2 FOXB1 GTF2IRD1 ZNF587B MTA1 HSFX2 ZNF226 ZNF835 HMGB3 POU2F2 ZFTA ZNF75A POU2F1 ZNF763 POU6F1 ZNF681 MEOX1 PTF1A ZNF623 MAFK BCL6B ZNF417 HOXD12 ATOH7 BLZF1 NR1H4 HOXA5 TULP2 ZNF689 PAX7 HOXC11 E2F5 ZNF721 CENPT TP53 MIDEAS ZNF705B ZNF189 ZNF250 GTF2I ZNF596 CLOCK ZNF668 MAZ ZNF529 ZNF662 ETS1 ZNF24 CEBPD ZNF512 TEF ZNF619 VEZF1 ZNF311 BSX MYEF2 TEAD4 HMGB2 HMG20B ZSCAN10 HSFX1 ZSCAN32 ZNF16 CSRNP1 TFEC ZNF584 ZNF579 ZNF471 ZNF70 MAFF HOXA11 NFATC4 IRF2 NR2F1 MNT CEBPG GSX1 GATA5 CREBZF ZNF595 ZNF445 ZNF8 FOXI2 ONECUT1 MEOX2 HIVEP1 OTP HOMEZ POU4F2 ETV3L ETV4 CTCFL KLF11 FOXN3 LRRFIP1 BHLHA9 ATOH1 ZNF229 KHSRP MXD1 ZSCAN20 ELF2 ZNF212 ZNF629 ZNF696 ZNF415 ZNF454 ZNF540 TBX15 GLI4 PLAGL1 HES3 HOXB8 BARHL1 ZNF571 ZKSCAN1 ZNF234 DBX1 IRX5 ZNF658 HNF4G ZNF572 JDP2 PLEK TAL2 CAMTA2 ZNF785 LMX1B DBX2 SETDB2 TOX3 ZNF665 POU3F4 SALL1 ZNF646 RUNX1 RHOXF2B CDC5L ASCL1 NRL SNAI2 MTF1 ZEB1 ZFP62 ELK4 ZFP28 TP63 FOXA2 SP7 ZNF300 KLF16 PHTF1 FOSL2 ARNT2 ZNF511 TMF1 LYL1 KLF1 HMGXB3 LEF1 NHLH2 ZNF134 ZNF568 ID3 ZNF567 ZNF805 DMRT1 CIZ1 GFI1 TP73 ZNF35 TCF25 TFAM ELF4 ZNF747 FOXC1 SOX5 ZSCAN4 ZNF419 KLF7 ZSCAN18 E2F6 ZBTB4 STAT5B EPAS1 HOXD1 ZNF263 ZNF792 SOX15 ZNF836 NEUROG1 ZNF165 USF2 RXRB ZMIZ2 ZNF213 ZNF318 ZNF444 FOXJ1 ZNF141 ID2 CAMTA1 ZNF79 ZNF837 EBF1 TRERF1 SP6 ZNF547 CDIP1 ZNF460 FOXP1 VDR MESP2 PAX5 NR4A3 GABPA HOXB9 ZXDA ZNF655 MYF6 ZNF793 ZNF469 SNAPC4 NFX1 TWIST2 ZNF490 ZNF585B ADNP PURG TGIF2 ZIC1 ALX3 E2F2 ZNF222 ZNF559 SOX11 KLF9 ZNF674 SSRP1 ZNF776 ZNF728 ZNF594 PBRM1 MYRFL ZNF724 ZNF768 TERB1 ARID3C AR NR6A1 DMRT3 SATB1 ZNF114 FOXL1 ZNF32 GABPB2 NR2F6 ZNF732 FOXN2 GLMP ZNF608 TERF1 ZNF493 HOXA10 ZNF620 GTF2IRD2 ATF6 ZNF333 SETBP1 MYSM1 ZNF407 ZNF76 TERF2 PHOX2A ATF1 ZNF729 PPARA HNF1B LTF ZNF276 ZNF280C EGR1 ETS2 E2F7 MSGN1 RELB BMAL1 SIX5 LEUTX ZNF560 ZNF214 CREM ZNF536 ZNF570 TCF4 ZNF284 ZNF277 SETDB1 ZNF45 NFATC3 ZNF772 ZNF652 HLF ZKSCAN3 ZNF880 ZNF500 ZBTB33 SALL3 ZNF667 MECP2 ZNF616 ZNF7 ZNF275 ARNT ZFP64 ZBTB18 CPEB1 ZNF251 HIVEP3 ONECUT3 ZNF133 NFE2L3 THAP11 BMAL2 RBCK1 ZNF302 ZNF723 ZNF230 ZNF519 NKX3-1 ID1 ZNF12 HMX2 IRX6 BARHL2 ZNF626 SALL4 CASZ1 ESR1 ZFX SOX18

Column: 42003_2025_8900_MOESM4_ESM.xlsx-Supplementary_Data_3-Unnamed_2
Genes (1638): CLOCK NFIC IKZF5 ZNF664 ZNF573 ZNF544 ZNF622 HOXB9 ZNF646 FOXN1 FOXP2 SMARCC2 BLZF1 ZNF425 ZNF727 SOX6 MNX1 LIN28A NFXL1 NFX1 ZBED1 MSC ZNF736 ZNF687 STAT6 ZNF563 LITAFD DBX2 ZNF891 ZBTB1 GTF2I ARID5B GATAD2B SSRP1 SETDB2 MBD2 ISX LCORL ZNF790 ZNF282 PREB IRX1 NKX2-1 HMGB2 RXRB ZNF263 ZNF90 FOXD4L6 HMBOX1 ZNF488 EMX2 KLF3 TSHZ1 BACH1 ZSCAN9 ZNF12 PLAGL2 SNAI3 ZNF443 ZNF721 NPAS3 OVOL1 L3MBTL3 ZNF296 TBX4 ISL1 EVX1 ZNF76 USF1 YY1 ZNF333 ID2 ZFP37 FOXO6 GON4L TWIST1 ZBTB22 ZFP41 NR2E1 FLI1 ZNF514 NKX2-2 NR0B2 FOXK2 LOC728743 ZNF785 PAX4 MYCL ZFP36L2 ZNF570 ZFHX2 ZNF217 HMGB1 ZNF510 HNF1B ZNF549 ZNF174 CSDE1 ZNF614 NSD2 HOXC6 AHRR ZNF205 ZFY ZNF19 PBX4 ETV6 ZNF846 ZNF532 IRF3 ZNF235 HOXC11 GTF2IRD2 SP8 ZNF560 PRDM14 ZNF658 ZBTB35 POU2F3 ATMIN ZNF649 RARB SOX3 FERD3L ETS2 ZIC4 PKNOX1 ZNF527 NKX6-1 ZNF234 ZNF257 ZMIZ1 ZNF524 TFB1M ZNF236 ZNF395 GPBP1 TCF25 GMEB1 TWIST2 ZNF224 ZNF253 PIAS3 ZNF705A NFYC MEIOSIN DMRT3 ZNF697 E2F1 SIM2 DPRX ASCL4 GCM2 ELF4 VENTX HHEX HOXA13 PHB1 NR1I2 DMRTC1 ZNF284 NR0B1 IRF8 ZNF770 NFIX ZNF212 TBX1 ZNF562 FOXC1 TOX4 ZNF462 HIVEP1 IRF2 ZNF14 FIZ1 NCOR2 ZNF768 MITF ZNF140 ZNF639 KLF10 ZNF227 ATF2 WIZ ZSCAN4 FOXN4 ESR1 STAT3 ZNF723 HOXC13 FAM170A STAT5A MYOG ZBED3 POU5F1 NR3C1 ZNF610 CPEB1 ZNF214 TCF4 ZSCAN25 ZNF471 PRDM11 FOXN3 BATF3 ELF5 ZNF606 CEBPA POU1F1 TFAP2D CAMTA1 ZNF746 ZNF596 PRDM10 ZBTB7A ZXDB ZNF254 ZNF383 ATF7-NPFF ZNF558 MYF6 FEV SOX13 DMRT1 ZNF620 ZNF283 ATF5 ZNF256 ZIC3 HOXA11 ZNF354B ZNF615 ZNF732 HSF5 GFI1B NR1H2 NR2C2 ZFHX4 HOXC9 ESR2 MYT1L PAX9 ZKSCAN7 YBX3 NFE2 HOXD3 NR1I3 ZNF419 HOXB7 LCOR ZNF586 ZNF37A TEAD1 SNAI1 TULP4 GATA6 NKX2-6 ZNF780A ZNF24 ZBTB33 ZBTB8B HOXD10 SOX8 ZNF343 LBX1 POU2F2 MYRF BCL6 THAP7 ATF6B ZNF704 MIER3 ZNF490 MTF1 TFAP4 ZNF438 ZNF10 NPAS4 LHX2 ZNF432 FOS ZFP90 CREB3L2 EBF1 ZFP62 INSM2 ZNF215 ZNF222 BNC1 THAP3 KLF12 ZSCAN29 ZNF613 SP140 ZNF701 ZBTB48 ZNF665 ZNF654 HOXC5 BCL6B BHLHE40 OSR2 TBX10 TCF23 SATB1 GRHL2 RFX1 BNC2 PBRM1 GATA1 JDP2 NFAT5 OVOL2 NEUROG2 DNAJC1 HMGA2 PURB HOXA4 MYB PRDM9 SMAD3 TRERF1 ZBTB45 TFDP3 PRDM13 MESP1 ZSCAN18 ZFP69 ZNF808 PATZ1 HEY1 TLX3 ZNF747 ZNF7 HSF4 ZNF688 EN2 ZNF823 ESRRG NKX3-2 HES2 ZNF486 OLIG2 DMTF1 GABPA PEG3 RREB1 ZNF362 SMARCC1 ZBTB24 DMRTC2 ZBTB12 FOXJ1 ZNF579 ZNF626 ID1 PAXBP1 ZNF281 SP9 LHX1 ZNF302 ZNF655 HIVEP3 ZBED2 PAX2 ZNF311 ETV7 ZNF518B ZNF735 PIAS1 ZNF623 SMAD9 GPBP1L1 ISL2 SMAD7 AHR BARX1 TSC22D4 ZNF454 ZNF567 XBP1 DLX6 ZNF669 SMAD6 NPAS1 ZNF385B RBPJ ZNF559-ZNF177 FOXQ1 TFAM TBX20 ZNF678 GLIS1 ZNF146 REL THAP10 SOX2 ZKSCAN3 GLIS2 KLF8 CARHSP1 ZNF93 ZNF232 SMAD2 CTCF SOX30 HMX2 ZNF578 ZNF195 TRPS1 BACH2 CSRNP3 SOX7 HOXA9 FOXD4L3 ESRRB FOXF2 ZNF814 RXRA ZNF77 HMG20B RFX3 UBTFL1 POU4F2 THAP5 ZNF264 NR4A2 ZNF57 NR4A1 MECP2 RBCK1 ZNF28 ZNF837 NFE2L2 ZNF91 ZNF358 ZNF713 ETV4 TFAP2C HOXA6 ZNF418 ZNF460 MBD4 ZNF124 ZNF341 TSHZ3 ZNF547 HES5 CREBZF ZEB1 ONECUT2 ZNF880 ZNF211 ZFTA EGR2 LYAR PRDM15 DDIT3 NKX2-5 ZNF148 ZNF43 RBAK TAL1 REST ZGLP1 MXD1 NR2E3 ZFP69B HEY2 TUB ZNF396 PAX5 CARF NFATC1 CENPT ZNF267 ERFL SOX15 ZBTB18 TFEB SALL4 ZNF430 HOXB3 ZKSCAN4 ZNF585A NEUROD4 ZFP2 RLF MXI1 TLX2 FOSL1 CENPA ZNF133 CUX1 HSFX3 TCF7L1 ZNF157 NOTO ZNF493 ZNF414 PPARA ZNF595 ZNF480 PBX1 FOXP1 ZNF385A ZNF577 TFEC ESRRA DMRT2 ZNF892 ZNF98 CEBPE POU3F3 ZFP92 TULP2 ZNF141 NANOGNB HDX ZNF512B ZNF433 ZNF835 ZNF551 PKNOX2 SCX ZNF439 TET2 ZNFX1 ZNF473 ZNF865 FOXE1 MYNN HSFY1 PRDM16 NHLH2 ZFP91 ZNF350 MSGN1 ZNF132 ZNF16 FOXA1 PITX3 ZBTB7B HSFX2 TCF19 HOXD1 RAX ZBTB8A ARID3B ZNF280D TERF2 NME2 ZNF568 MYCN ZNF575 FOXP3 PHOX2B ASCL5 GSC2 IRF4 CREBRF SETDB1 ZZZ3 ZNF648 ZNF805 SIX2 ZNF609 ZNF394 THAP11 IRF6 ZBTB39 ZNF777 ZNF740 THYN1 FOXD3 THAP8 ZNF444 CDX4 ZSCAN5C ELF1 CRX BMAL2 NEUROG1 HOXA1 AR IRF1 ZNF526 SPDEF ZNF583 ZNF641 ZNF681 ZFP36L1 SOX4 ZNF316 LHX6 BARX2 ZBTB41 ZNF484 EBF2 NR1D1 ZNF189 FOXM1 OTX2 CEBPB ZNF239 ZNF322 TMF1 GATAD2A MYBL1 GATA2 ZNF300 TAX1BP1 ZNF519 SALL3 HLX ZBTB4 ZNF653 SP140L ZNF229 RFX8 MGA ZNF749 CASZ1 PTF1A HOXA10 MYT1 NCOR1 ZNF441 ZNF181 RORA SOX14 SOX1 MYC MEIS2 HOXB4 CBFB ZNF397 ZNF74 GBX2 MEOX2 ZNF695 ZNF44 TCF12 BAZ2A NKX6-3 ZNF521 SIM1 ZNF319 HOXB6 FOXO1 AFF3 ZBTB5 PBX2 SP5 ZNF318 ZNF662 FOXJ3 ZNF599 NKX2-4 ZNF518A ZNF677 FOXN2 PIAS2 ONECUT3 TOX ZNF691 HSFX4 SALL1 RUNX1 CNBP CEBPZ INSM1 GRHL1 ZNF682 ZNF461 LHX4 MBD1 BATF ZNF512 TSC22D3 ZNF142 L3MBTL1 IRX5 MAEL PURG HIC2 POU4F3 ZNF99 ZNF625 TFDP1 TGIF2LY NRF1 BBX ZNF208 ZHX3 MXD3 ZNF676 ASCL2 ZNF33B OLIG3 ZNF497 ATOH7 ZNF771 ZSCAN10 ZFP28 ZNF780B ZNF536 ZNF277 AFF4 E2F8 ZNF154 ZBTB10 ZNF813 PAX1 NANOGP8 ZNF619 HES3 TP63 ST18 HOXD8 ZFP14 ADNP ZNF366 POU3F4 MEIS1 ZNF79 ZBTB47 HMGB3 IRF5 SP6 TGIF1 SUB1 ZNF135 SETBP1 TEAD2 ZNF546 TBX18 ZNF684 CAPN15 SOX12 HOXD13 TEAD3 ZNF287 RHOXF2B MSX1 HOPX MECOM CREB3L1 SHOX MAFF ZNF408 ZNF165 PDX1 ZSCAN31 NR6A1 THAP4 ZNF326 RHOXF1 ZNF354A ZNF540 ZNF585B FOXE3 TBX21 FOXL3 ZNF644 E2F6 SIX1 NFATC4 ZFP57 RUNX3 ZNF219 ARID4B ZNF800 SCRT1 NR5A2 NEUROD2 BARHL1 OSR1 SP3 ZNF724 ZNF582 ARGFX ZNF789 ZBTB16 NR2C1 TFAP2E IKZF3 ZIC2 ZNF787 ZNF618 SMAD1 ZNF507 NEUROD1 ZNF627 PLSCR1 ATF4 ZNF469 ID4 HES6 MKX VEZF1 AEBP2 FOXA2 ZNF783 ZNF155 CAMTA2 L3MBTL4 ZNF528 MAFA ZNF616 AFF1 ZBTB43 POU4F1 ZFP1 ZNF18 MAX POU5F1B SP7 ZNF266 ZNF491 NFKB2 ZNF566 GZF1 FOXL2 CDX1 DUXB MBD3 ZNF572 RCOR1 MLX ZNF138 ZNF557 ZNF737 GTF3A ZNF852 MSX2 ALX1 FOXB2 SP110 ZNF182 FOXD4 HSF2 HMGXB3 ZNF280A ZNF329 HMX1 ASCL1 NFIA LTF ZFP82 CDC5L EGR3 ZNF674 LRRFIP2 ZNF608 ZNF629 ERG RBPJL CREB5 ZNF680 BHLHA9 E2F4 EN1 ZBTB25 CTCFL ZKSCAN5 HOXD4 DLX2 GCM1 CDX2 ZNF716 ZNF230 MTA1 NFIL3 PRRX2 ZNF354C HMGA1 HES4 TEF ZNF718 CREB3L3 ZNF337 TBX5 MIER1 MEIS3 ZNF134 NFATC2 ZNF516 HOXA2 ZNF502 BARHL2 MAF1 ZNF589 TOX2 RORC NFIB NRL KLF9 REPIN1 HMX3 GTF2IRD2B JAZF1 POU6F1 ERF ZNF347 ZNF225 NFYA IRX4 ZMIZ2 TCF24 KLF7 ZBED4 FOXD2 ZBTB20 SFPQ HMGB4 ARID4A MAFK ARNT SOX18 ZNF707 HOXB2 ATF3 NR2F1 HOXC10 FOSB CENPS TOX3 HMGXB4 CREB1 THRA TSHZ2 ZNF722 NPAS2 KLF17 ZSCAN12 POU5F2 KLF2 PRDM8 SOX9 THAP9 DLX3 ZNF500 ATOH8 VSX1 RUNX2 ZNF730 ZNF774 ZNF552 ZNF689 GLI3 BSX PLAGL1 ZNF417 TPRX1 ZFPM1 RERE ZIM2 ETV1 THRB ZBTB3 MYEF2 ZNF446 ATF6 NKX1-2 THAP2 ZBTB6 HSFY2 ZNF22 PRDM4 ZNF71 TBX15 ETV5 ZNF345 ARID1B MYRFL ZBTB42 HOXB5 ZNF75A ZNF83 KLF6 GLMP ANHX ZFX IRX3 TBX22 NKX2-8 EGR1 HLF ZNF449 FOXR1 ZNF410 ZNF764 ZSCAN2 ZIC1 ZBED5 ZNF32 ZNF445 HOXA5 LHX3 ZSCAN32 RFX4 ZNF334 ID3 ZXDA ZNF250 DACH2 NFE2L1 NKRF SOHLH2 E2F2 ZNF285 E2F3 TBX2 SATB2 MLLT10 PROX1 ZNF714 FOXO3 ATF1 KIAA1549 ZNF75D TCFL5 ZNF605 ZNF708 GLIS3 ZNF442 ZNF226 PPARD NOBOX HOXB13 ZNF331 ZNF534 FOXH1 MIS18BP1 OLIG1 HSFX1 SPIC DUXA ZNF274 NHLH1 CEBPD ZNF576 ZNF670 ZNF550 ZHX1 SPI1 ZNF679 ZNF710 ZNF844 POU3F1 ZNF561 PAX6 ARX ATF7 ZNF423 ZNF628 TTF1 ZSCAN1 NR4A3 ZNF382 WDHD1 ZNF624 ZNF23 ZNF45 MTA3 TERF1 PITX2 ZNF705B TGIF2LX ZNF816 ZNF34 YBX1 ZNF671 ZNF467 ZNF286A ZNF276 ZNF324 GABPB1 ZNF853 FOXK1 THAP12 RFX5 ARNT2 KLF11 ZNF565 ZNF750 PHOX2A SMARCA1 RELA TLX1 CENPX KLF13 YBX2 ZBTB11 ANKRD30A ZNF705D SOX5 ARID2 DACH1 ARID1A ZNF683 LITAF HINFP POU3F2 MYBL2 AKNA DMRTB1 ZNF728 ZNF202 ZNF404 MNT ZBTB7C ZNF517 ALX4 BHLHA15 ETV3L HOXD9 USF2 MIXL1 ZSCAN26 CREBL2 ZNF84 ZNF485 BHLHE22 ZNF711 WT1 ETV2 ZNF415 ZNF407 ONECUT1 TBX6 RARA VAX2 HAND1 RFX2 HOXD11 SIX4 PGR ZNF260 SOX11 CDIP1 SRY GBX1 TEAD4 ZIC5 GFI1 HOXB1 BCL11A STAT2 SIX6 LRRFIP1 MYOD1 ZNF765 HNF1A HOXA7 KLF15 RCOR3 NKX3-1 EHF ARID5A ZNF791 RORB LMX1B XPA ZNF611 ZFHX3 CSDC2 MXD4 ARID3A EGR4 BAZ2B DMRTC1B TP53 ZNF213 ZGPAT ZNF426 FOXI3 IRF7 NEUROG3 NR1D2 FOXI1 ETV3 ZSCAN16 ZNF717 HIC1 THAP6 VAX1 MZF1 ZBTB34 ZNF821 FOXD4L4 ZNF8 NR2F2 BCLAF1 ZNF525 FIGLA GLI1 RCOR2 ZNF223 DBX1 ZNF367 ZNF548 ZNF652 DLX4 NR5A1 ZNF766 ZNF776 KLF18 TCF3 BHLHE41 ZNF169 ZNF511 POU2F1 MAF ZNF324B ZNF584 PARP12 ZNF251 MEF2C GSX2 ZNF470 SMAD5 ZNF175 DNAJC2 TFAP2B TFAP2A KHSRP IRF9 SHOX2 OTX1 RELB ZSCAN22 TAL2 POU6F2 IKZF4 ZNF80 ZBTB2 MAFG ZBTB26 IRX2 SOX21 STAT5B ZKSCAN8 TFE3 ZNF571 MYSM1 SIX5 TULP1 MTA2 TFCP2L1 HAND2 TULP3 CREB3 ZNF92 ZNF580 CSRNP2 ZNF831 YEATS4 PROX2 ELK1 E4F1 ZNF793 ZNF792 TCF15 FOXL1 CCDC88A TGIF2 HNF4A ZNF384 PAX7 ZBTB21 STAT4 ZNF85 MESP2 PMS1 ZNF841 UNCX FOXJ2 ZNF487 ZNF207 ZNF782 ZNF850 DLX1 SRF ZNF827 SALL2 ZNF726 ZNF233 NFKB1 THAP1 KLF4 ZNF600 CUX2 GMEB2 ZNF668 GATAD1 HOXD12 UBP1 KLF5 LEUTX EMX1 EOMES LEF1 UBTF SAMD11 ZSCAN23 ATOH1 ZNF860 CIC HMG20A FOXP4 ZNF17 NR1H4 BCL11B FOSL2 ZNF184 ZNF700 ZNF784 ZNF581 SEBOX SCRT2 ZNF761 USF3 HELT FOXB1 ZNF569 ZNF114 PROP1 GSC ZNF709 ZNF555 FOXD1 TBXT MAFB LIN28B ZNF320 STAT1 DUX4 AHCTF1 ZNF48 TBR1 FOXO4 ZNF100 NKX2-3 ZEB2 ZNF836 GATA4 ZNF160 PHTF1 SON SNAPC4 HOXC8 ZNF468 SIX3 ZNF200 JUN ZNF41 GCFC2 MIDEAS ZNF503 CPHXL ZNF143 ZKSCAN2 ZNF513 ZFP64 ZNF335 LYL1 ZNF879 EVX2 JARID2 ZNF530 LHX8 RARG TERB1 ZNF431 ZNF177 ZBTB44 ZNF786 TCF7 HOXA3 ZNF273 ZNF729 GLI2 IRX6 OTP KLF14 LMX1A TFDP2 ZNF69 ZNF775 TBX19 GABPB2 FOXF1 CIZ1 RHOXF2 BMAL1 ZFP42 FOXI2 NR1H3 ADNP2 SREBF2 PRDM5 ZNF30 PBX3 ZFAT SP100 DBP ZNF492 FOXD4L5 ZNF420 ZNF180 GRHL3 SOHLH1 TFCP2 ZNF25 ZNF878 ZNF607 ZFPM2 ZBTB17 ELF2 KMT2C NKX1-1 HIF1A HOXB8 HNF4G SP2 FOXA3 ZNF280B SPIB GTF2IRD1 ZNF621 JUND NFYB CC2D1A ZNF416 DLX5 SPZ1 ZNF594 TCF7L2 TCF21 MLXIPL TADA2B ZNF197 ZBTB46 ESX1 ZNF280C CREM NCOA1 ZNF773 SLC2A4RG ZNF692 PLAG1 ZNF667 TP73 ALX3 PRDM1 FOXD4L1 ELF3 EBF3 CCDC169-SOHLH2 ZNF564 ZKSCAN1 IKZF2 ZNF391 DRGX ZNF706 ZNF705G TSC22D1 ZNF592 TBX3 NKX6-2 ZNF101 ZIK1 DMRTA1 PRDM6 FOXC2 PIAS4 ZNF660 ZNF221 ZNF3 ZNF33A E2F5 ELK3 RFX6 FOXR2 EBF4 ZBTB38 NEUROD6 ZNF772 SP4 NFE2L3 ZNF543 ZNF81 KLF1 ZNF888 ZNF136 HBP1 ZNF556 ZNF541 ZNF778 NANOG ZNF121 ZNF436 ZNF275 SMARCE1 FEZF1 HES7 SMAD4 HIVEP2 ZBTB40 MEF2A ARID3C ZBTB37 ZNF66 VSX2 ZNF440 HEYL ZNF20 ZIM3 FOXS1 HOXC4 FEZF2 DEAF1 HOXC12 CEBPG ZNF597 PLEK ZNF112 DMRTA2 JUNB HIF3A PAX3 CSRNP1 SOX17 RFXANK HESX1 SP1 ZNF501 GSX1 PRDM2 NFRKB NR3C2 BATF2 PRDM12 ZNF429 AFF2 ZNF70 FOXG1 ZNF268 ZNF2 KLF16 KRABD5 ELK4 ZNF699 ZNF829 ZNF845 ZSCAN20 ETS1 EPAS1 AIRE MEF2D SMARCAL1 ZNF248 ZNF554 HSF1 YY2 BHLHE23 OVOL3 ZNF304 TSC22D2 ZNF292 SOX10 IKZF1 ZXDC PAX8 ZNF483 ZFP30 PURA ZSCAN21 ZBTB14 LHX5 SNAI2 HES1 GATA3 E2F7 ZFP3 ZNF479 ZNF529 ZNF574 GLI4 CPHXL2 DMBX1 ZNF26 CREB3L4 ZBTB49 ZBED6 PITX1 ZNF875 TADA2A ZNF559 ZSCAN5B ZNF398 PPARG NFATC3 VDR ZNF587 MYF5 ZSCAN5A MLXIP MEOX1 ZNF799 RFX7 ZNF506 ZSCAN30 ZNF763 ZNF630 ZNF317 RXRG ZNF675 GATA5 ZNF696 RAX2 RAG1 LHX9 MAZ SREBF1 ZNF587B ZNF107 ZBTB32 ASCL3 ZNF35 LBX2 PRRX1 ZNF672 NR2F6 ZHX2 ZNF496
